Paper: PMC11326433
Gene lists read by software from the paper's tables and supplementary files (Rummagene). Names were converted to human gene symbols, whatever the organism studied; row order is not kept.

Column: peerj-12-17768-s001.docx-2-protein
Genes (9): PTEN, CDKN1A, HK2, SIX1, RAB1A, STAT4, MYC, S100A9, EGFR
